Source: Rummagene, which extracts columns of genes from supplementary tables. Genes are given as human symbols even where the study used another organism, and not in the table's order.

Genes (538): AAK1, ABCF1, ACACA, ACBD3, ACLY, ACOT2, ACTA2, ACTB, ACTG1, ACTN1, ACTN4, ACTR2, ACTR3, ADIRF, AFAP1, AGFG1, AHCTF1, AHNAK, AHNAK2, AKAP12, ALB, ALDH3A2, ALDOA, ANKHD1, ANKRD28, ANXA1, ANXA2, ANXA5, AP2M1, AP3D1, APBB1, APOE, ARF4, ARFGAP1, ARHGAP1, ARL6IP4, ARPC1B, ARPC2, ARPC3, ARPC4-TTLL3, ARPC5, ATE1, ATG2B, ATP5F1B, ATP5MC1, ATP9B, ATXN2, ATXN2L, BAG2, BICD2, BROX, BTF3L4, C1orf198, C1orf35, CALCB, CALD1, CALM3, CAMK2D, CAMSAP1, CAP1, CAPN2, CAPZA1, CAPZB, CASP14, CAST, CAV1, CAVIN1, CCDC150, CCT5, CCT6A, CCT6B, CCT8, CD2AP, CDC5L, CDKAL1, CFL1, CHMP4B, CHMP5, CHORDC1, CKAP4, CKAP5, CLIC1, CLINT1, CLTC, CNN2, COL1A1, COL1A2, COL6A1, COL6A2, COL6A3, COPA, COPB1, COPG2, COPZ2, CORO1B, CORO1C, CPLANE1, CRBN, CRK, CSDE1, CSNK2A1, CSNK2B, CSRP1, CSTB, CTSK, CTTN, DAB2, DBNL, DBT, DCD, DCTN1, DCTN4, DHX29, DHX9, DKC1, DNAAF19, DNAJB1, DNASE1L3, DPYSL2, DPYSL3, DSG1, DSP, DSPP, DST, DVL2, DVL3, EEA1, EEF1A1, EEF1B2, EEF1D, EEF2, EFHD2, EHBP1, EIF2A, EIF2S3, EIF3B, EIF4A1, EIF4G1, EIF4G3, EIF5, EIF5A, EIF5B, ELP4, EMD, ENO1, ENOX1, EPB41L2, EPB41L3, EPS15, ERBIN, ERC1, ESYT1, ESYT2, EZR, FAM114A1, FASN, FAU, FBXO15, FERMT2, FGB, FGF2, FHL1, FHL2, FKBP1A, FLG, FLG2, FLNA, FLNB, FLNC, FN1, FNDC3A, FUS, G3BP1, GAPDH, GAR1, GART, GCN1, GFPT1, GIGYF2, GINS1, GLS, GNAI2, GNL3, GOLGA5, GRAMD2B, GREM1, GSN, GSTM4, H1-0, H1-1, H1-2, H1-3, H1-4, H1-5, H3-7, H4C11, HARS1, HAT1, HDLBP, HMBOX1, HMGN1, HMGN2, HNRNPM, HP1BP3, HRNR, HSP90AA1, HSP90AB1, HSPA1B, HSPA2, HSPA5, HSPA8, HSPB1, HSPB2, IMPDH2, IPO7, IQGAP1, IQUB, IRAG1, ITGB1, ITIH3, ITPKB, JPH2, JUP, KANK2, KEAP1, KIF5B, KPRP, KRT1, KRT10, KRT14, KRT16, KRT17, KRT2, KRT5, KRT6A, KRT78, KRT9, KTN1, LASP1, LBR, LDHA, LEMD3, LIMA1, LLPH, LMAN1, LMCD1, LMNA, LMO7, LMOD1, LPP, LRRC59, LRRFIP1, LSG1, LYPLA2, MACF1, MACO1, MACROH2A1, MAP1A, MAP1B, MAP4, MBOAT2, MCCC1, MEIOB, METAP2, MIA3, MPRIP, MRE11, MSN, MT1M, MTAP, MTDH, MTOR, MVP, MXRA7, MYH10, MYH9, MYL6, MYOF, NACA, NACA2, NAP1L4, NAPG, NCAPH, NES, NHP2, NKAP, NONO, NR3C1, NSD3, NUCLEOLIN, NUDT21, NUDT5, NUMA1, NUP133, NUP153, OBI1, PAICS, PALLD, PARVA, PC, PCBP1, PCBP2, PCCA, PCCB, PCDH17, PCDH7, PCMT1, PDAP1, PDCL3, PDLIM1, PDLIM4, PDLIM5, PDZD8, PEA15, PFDN2, PFDN5, PFDN6, PFKL, PFN1, PGAM1, PGRMC1, PGRMC2, PHAF1, PHLDB1, PICALM, PIH1D1, PIP4K2A, PIP4K2B, PIP4K2C, PKM, PLEC, PLIN3, PLS3, PPFIBP1, PPIA, PPIB, PPM1A, PPP1CC, PPP1R12A, PPP6R3, PRDX1, PRDX6, PRKAR2A, PRP4K, PRPF40A, PSMD2, PSME1, PTPN1, RAB1A, RAB2A, RAB3GAP1, RAB3GAP2, RACK1, RAI14, RAN, RANBP2, RANBP9, RANGAP1, RAPH1, RBM4, RBMS1, RDX, REEP5, RFLNB, RIC8A, RINT1, RMDN2, RNF169, RNF40, RNH1, RNPS1, RPL11, RPL12, RPL13, RPL14, RPL15, RPL17, RPL18, RPL19, RPL21, RPL22, RPL23A, RPL24, RPL26, RPL27, RPL27A, RPL29, RPL3, RPL31, RPL32, RPL34, RPL35, RPL36A, RPL36AL, RPL37, RPL37A, RPL4, RPL6, RPL7A, RPL8, RPS11, RPS23, RPS24, RPS25, RPS27A, RPS27L, RPS3, RPS3A, RPS4X, RPS6, RPS8, RPS9, RRBP1, RRS1, RSL1D1, RSPH10B, RTN4, RUFY1, RUVBL1, RUVBL2, S100A11, S100A4, S100A6, S100A7, S100A8, S100A9, SAFB2, SCAF1, SDCBP, SEC16A, SEC22B, SEC23A, SEC24B, SERBP1, SERF2, SERPINB2, SERPINE2, SERPINH1, SH3GL1, SIRT2, SLK, SMC2, SMCHD1, SMPD4, SNAPIN, SND1, SNX1, SON, SPCS3, SPDL1, SPTAN1, SPTBN1, SQSTM1, SRP54, SRP68, SRP72, SRPRA, SRPRB, SRRM1, SRRM2, STAT1, STAT3, STAU2, STBD1, STIM1, STK38, STMN1, STRN3, STX5, SUMO4, SWAP70, SYAP1, TADA2B, TAGLN, TAGLN2, TAOK1, TAOK2, TCOF1, TCP1, TES, TFG, TFR2, TGFB1I1, TIMM21, TJP1, TLN1, TMEM109, TMEM263, TMOD3, TMPO, TNIK, TOP1, TOR1AIP1, TPD52L2, TPM2, TPM4, TPR, TRAPPC9, TRIM28, TRIP11, TSSK1B, TTF1, TUBA1B, TUBB, TUBB4B, TUFM, TWF2, UBAP2L, UBE2J1, UBXN4, UGDH, UGP2, UPRT, USO1, USP14, UTRN, VANGL1, VAPA, VAPB, VBP1, VCL, VIM, VMP1, VPS51, VRK2, WARS1, WASHC5, WDR44, WIPI1, WIPI2, WT1, XRN1, YBX1, YKT6, YWHAB, ZC3HAV1, ZCCHC17, ZFP64
Column: mmc2.xlsx-Sheet1-Unnamed_2
Caption: complete and unfiltered list of identified proteins, quantification, and BioID/2C-BioID scores is shown in **Table S1**  Table S1: Full Identification List, Identifiers, BioID Scores, and Associated Quantifications, Related to Figure 2

Genes (33): ANKRD28, ARHGAP1, CALCB, CD2AP, CDKAL1, CORO1B, CRK, DVL3, FAM114A1, FBXO15, FNDC3A, H3-7, IRAG1, KEAP1, LBR, LMAN1, MACO1, NUDT5, NUP133, PDZD8, PPP6R3, RAPH1, RUFY1, S100A11, SERPINE2, SMPD4, STBD1, TSSK1B, TUFM, UBXN4, USP14, VAPB, WIPI1
Column: mmc4.xlsx-Sheet1-Unnamed_1
Caption: low for the other BioID approach (ranked by their scores in the bottom 70%, **Table S3**)  Table S3: Complete List of Proteins Ranked in the Top 10% and Bottom 70% in either Conventional- or 2C-BioID, Related to Figure 4

Genes (16): AGFG1, APBB1, ARPC3, COL1A2, DCTN1, DNAJB1, DST, EEF1B2, NHP2, PHLDB1, PICALM, RBMS1, SDCBP, SEC22B, SERF2, SH3GL1
Column: mmc4.xlsx-Sheet1-Unnamed_2

Genes (53): ACOT2, AHNAK2, ANKRD28, ARHGAP1, C1orf198, CALCB, CAV1, CD2AP, CDKAL1, CORO1B, CRK, DVL3, EMD, ESYT2, FAM114A1, FBXO15, FNDC3A, H3-7, IQUB, IRAG1, ITGB1, KEAP1, LBR, LMAN1, LMCD1, MACO1, NUDT5, NUP133, PCDH17, PDLIM4, PDZD8, PGRMC2, PPP6R3, RAB2A, RAPH1, RUFY1, S100A11, SERPINE2, SLK, SMPD4, STAT1, STBD1, SYAP1, TAGLN, TMPO, TNIK, TSSK1B, TUFM, UBXN4, USP14, VAPB, WIPI1, YKT6
Column: mmc3.xlsx-Sheet1-Unnamed_0
Caption: to 34/54 and 27/54 nuclear proteins in the respective 2C- and conventional BioID datasets (**Table S2**)  Table S2: Top 10% and Bottom 90% Ranks for BioID- and 2C-BioID Analysis, Related to Figure 4

Genes (54): ACOT2, AGFG1, ALDH3A2, ANXA5, APBB1, ARPC3, ATG2B, C1orf198, CAST, CLINT1, COL1A2, COPB1, CRBN, DCTN1, DNAAF19, DNAJB1, DST, EEF1B2, EMD, ESYT2, GSTM4, IQUB, LEMD3, LPP, MAP1A, METAP2, MXRA7, MYOF, NES, NHP2, PCDH17, PHAF1, PHLDB1, PICALM, PLS3, RAB3GAP1, RBM4, RBMS1, RNF169, RNF40, SDCBP, SEC22B, SERF2, SH3GL1, SLK, STRN3, SWAP70, TAGLN, TAOK2, TES, TGFB1I1, TMPO, TNIK, VPS51
Column: mmc3.xlsx-Sheet1-Unnamed_2
Caption: to 34/54 and 27/54 nuclear proteins in the respective 2C- and conventional BioID datasets (**Table S2**)  Table S2: Top 10% and Bottom 90% Ranks for BioID- and 2C-BioID Analysis, Related to Figure 4

Genes (483): AAK1, ABCF1, ACACA, ACBD3, ACLY, ACTA2, ACTB, ACTG1, ACTN1, ACTN4, ACTR2, ACTR3, ADIRF, AFAP1, AGFG1, AHCTF1, AHNAK, AKAP12, ALB, ALDH3A2, ALDOA, ANKHD1, ANXA1, ANXA2, ANXA5, AP2M1, AP3D1, APBB1, APOE, ARF4, ARFGAP1, ARL6IP4, ARPC1B, ARPC2, ARPC3, ARPC4-TTLL3, ARPC5, ATE1, ATG2B, ATP5F1B, ATP5MC1, ATP9B, ATXN2, ATXN2L, BAG2, BICD2, BROX, BTF3L4, C1orf35, CALD1, CALM3, CAMK2D, CAMSAP1, CAP1, CAPN2, CAPZA1, CAPZB, CASP14, CAST, CAVIN1, CCDC150, CCT5, CCT6A, CCT6B, CCT8, CDC5L, CFL1, CHMP4B, CHMP5, CHORDC1, CKAP4, CKAP5, CLIC1, CLINT1, CLTC, CNN2, COL1A1, COL1A2, COL6A1, COL6A2, COL6A3, COPA, COPB1, COPG2, COPZ2, CORO1C, CPLANE1, CRBN, CSDE1, CSNK2A1, CSNK2B, CSRP1, CSTB, CTSK, CTTN, DAB2, DBNL, DBT, DCD, DCTN1, DCTN4, DHX29, DHX9, DKC1, DNAAF19, DNAJB1, DNASE1L3, DPYSL2, DPYSL3, DSG1, DSP, DSPP, DST, DVL2, EEA1, EEF1A1, EEF1B2, EEF1D, EEF2, EFHD2, EHBP1, EIF2A, EIF2S3, EIF3B, EIF4A1, EIF4G1, EIF4G3, EIF5, EIF5A, EIF5B, ELP4, ENO1, ENOX1, EPB41L2, EPB41L3, EPS15, ERBIN, ERC1, ESYT1, EZR, FASN, FAU, FERMT2, FGB, FGF2, FHL1, FHL2, FLG, FLG2, FLNA, FLNB, FLNC, FN1, FUS, G3BP1, GAPDH, GAR1, GART, GCN1, GFPT1, GIGYF2, GINS1, GLS, GNAI2, GNL3, GOLGA5, GRAMD2B, GREM1, GSN, GSTM4, H1-0, H1-1, H1-2, H1-3, H1-4, H1-5, H4C11, HARS1, HAT1, HDLBP, HMBOX1, HMGN1, HMGN2, HNRNPM, HP1BP3, HRNR, HSP90AA1, HSP90AB1, HSPA1B, HSPA2, HSPA5, HSPA8, HSPB1, HSPB2, IMPDH2, IPO7, IQGAP1, ITIH3, ITPKB, JPH2, JUP, KANK2, KIF5B, KPRP, KRT1, KRT10, KRT14, KRT16, KRT17, KRT2, KRT5, KRT6A, KRT78, KRT9, KTN1, LASP1, LDHA, LEMD3, LIMA1, LLPH, LMNA, LMO7, LMOD1, LPP, LRRC59, LRRFIP1, LSG1, LYPLA2, MACF1, MACROH2A1, MAP1A, MAP1B, MAP4, MBOAT2, MCCC1, MEIOB, METAP2, MIA3, MPRIP, MRE11, MSN, MT1M, MTAP, MTDH, MVP, MXRA7, MYH10, MYH9, MYL6, MYOF, NACA, NACA2, NAP1L4, NAPG, NCAPH, NES, NHP2, NKAP, NONO, NR3C1, NSD3, NUCLEOLIN, NUDT21, NUMA1, NUP153, OBI1, PAICS, PALLD, PARVA, PC, PCBP1, PCBP2, PCCA, PCCB, PCDH7, PCMT1, PDAP1, PDCL3, PDLIM1, PDLIM5, PEA15, PFDN2, PFDN5, PFDN6, PFKL, PFN1, PGAM1, PGRMC1, PHAF1, PHLDB1, PICALM, PIH1D1, PIP4K2A, PIP4K2B, PIP4K2C, PKM, PLEC, PLIN3, PLS3, PPFIBP1, PPIA, PPIB, PPM1A, PPP1CC, PPP1R12A, PRDX1, PRDX6, PRKAR2A, PRP4K, PRPF40A, PSMD2, PSME1, PTPN1, RAB1A, RAB3GAP1, RAB3GAP2, RACK1, RAI14, RAN, RANBP2, RANBP9, RANGAP1, RBM4, RBMS1, RDX, REEP5, RFLNB, RIC8A, RINT1, RMDN2, RNF169, RNF40, RNH1, RNPS1, RPL11, RPL12, RPL13, RPL14, RPL15, RPL17, RPL18, RPL19, RPL21, RPL22, RPL23A, RPL24, RPL26, RPL27, RPL27A, RPL29, RPL3, RPL31, RPL32, RPL34, RPL35, RPL36A, RPL36AL, RPL37, RPL37A, RPL4, RPL6, RPL7A, RPL8, RPS11, RPS23, RPS24, RPS25, RPS27A, RPS27L, RPS3, RPS3A, RPS4X, RPS6, RPS8, RPS9, RRBP1, RRS1, RSL1D1, RSPH10B, RTN4, RUVBL1, RUVBL2, S100A4, S100A6, S100A7, S100A8, S100A9, SAFB2, SCAF1, SDCBP, SEC16A, SEC22B, SEC23A, SEC24B, SERBP1, SERF2, SERPINB2, SERPINH1, SH3GL1, SIRT2, SMC2, SMCHD1, SNAPIN, SND1, SNX1, SON, SPCS3, SPDL1, SPTAN1, SPTBN1, SQSTM1, SRP54, SRP68, SRP72, SRPRA, SRPRB, SRRM1, SRRM2, STAT3, STAU2, STIM1, STK38, STMN1, STRN3, STX5, SUMO4, SWAP70, TADA2B, TAGLN2, TAOK1, TAOK2, TCOF1, TCP1, TES, TFG, TFR2, TGFB1I1, TIMM21, TJP1, TLN1, TMEM109, TMEM263, TMOD3, TOP1, TOR1AIP1, TPD52L2, TPM2, TPM4, TPR, TRAPPC9, TRIM28, TRIP11, TTF1, TUBA1B, TUBB, TUBB4B, TWF2, UBAP2L, UBE2J1, UGDH, UGP2, UPRT, USO1, UTRN, VANGL1, VAPA, VBP1, VCL, VIM, VMP1, VPS51, VRK2, WARS1, WASHC5, WDR44, WIPI2, WT1, XRN1, YBX1, YWHAB, ZC3HAV1, ZCCHC17, ZFP64
Column: mmc3.xlsx-Sheet1-Unnamed_5
Caption: to 34/54 and 27/54 nuclear proteins in the respective 2C- and conventional BioID datasets (**Table S2**)  Table S2: Top 10% and Bottom 90% Ranks for BioID- and 2C-BioID Analysis, Related to Figure 4

Genes (482): AAK1, ABCF1, ACACA, ACBD3, ACLY, ACTA2, ACTB, ACTG1, ACTN1, ACTN4, ACTR2, ACTR3, ADIRF, AFAP1, AHCTF1, AHNAK, AHNAK2, AKAP12, ALB, ALDOA, ANKHD1, ANKRD28, ANXA1, ANXA2, AP2M1, AP3D1, APOE, ARF4, ARFGAP1, ARHGAP1, ARL6IP4, ARPC1B, ARPC2, ARPC4-TTLL3, ARPC5, ATE1, ATP5F1B, ATP5MC1, ATP9B, ATXN2, ATXN2L, BAG2, BICD2, BROX, BTF3L4, C1orf35, CALCB, CALD1, CALM3, CAMK2D, CAMSAP1, CAP1, CAPN2, CAPZA1, CAPZB, CASP14, CAV1, CAVIN1, CCDC150, CCT5, CCT6A, CCT6B, CCT8, CD2AP, CDC5L, CDKAL1, CFL1, CHMP4B, CHMP5, CHORDC1, CKAP4, CKAP5, CLIC1, CLTC, CNN2, COL1A1, COL6A1, COL6A2, COL6A3, COPA, COPG2, COPZ2, CORO1B, CORO1C, CPLANE1, CRK, CSDE1, CSNK2A1, CSNK2B, CSRP1, CSTB, CTSK, CTTN, DAB2, DBNL, DBT, DCD, DCTN4, DHX29, DHX9, DKC1, DNASE1L3, DPYSL2, DPYSL3, DSG1, DSP, DSPP, DVL2, DVL3, EEA1, EEF1A1, EEF1D, EEF2, EFHD2, EHBP1, EIF2A, EIF2S3, EIF3B, EIF4A1, EIF4G1, EIF4G3, EIF5, EIF5A, EIF5B, ELP4, ENO1, ENOX1, EPB41L2, EPB41L3, EPS15, ERBIN, ERC1, ESYT1, EZR, FAM114A1, FASN, FAU, FBXO15, FERMT2, FGB, FGF2, FHL1, FHL2, FLG, FLG2, FLNA, FLNB, FLNC, FN1, FNDC3A, FUS, G3BP1, GAPDH, GAR1, GART, GCN1, GFPT1, GIGYF2, GINS1, GLS, GNAI2, GNL3, GOLGA5, GRAMD2B, GREM1, GSN, H1-0, H1-1, H1-2, H1-3, H1-4, H1-5, H3-7, H4C11, HARS1, HAT1, HDLBP, HMBOX1, HMGN1, HMGN2, HNRNPM, HP1BP3, HRNR, HSP90AA1, HSP90AB1, HSPA1B, HSPA2, HSPA5, HSPA8, HSPB1, HSPB2, IMPDH2, IPO7, IQGAP1, IRAG1, ITGB1, ITIH3, ITPKB, JPH2, JUP, KANK2, KEAP1, KIF5B, KPRP, KRT1, KRT10, KRT14, KRT16, KRT17, KRT2, KRT5, KRT6A, KRT78, KRT9, KTN1, LASP1, LBR, LDHA, LIMA1, LLPH, LMAN1, LMCD1, LMNA, LMO7, LMOD1, LRRC59, LRRFIP1, LSG1, LYPLA2, MACF1, MACO1, MACROH2A1, MAP1B, MAP4, MBOAT2, MCCC1, MEIOB, MIA3, MPRIP, MRE11, MSN, MT1M, MTAP, MTDH, MVP, MYH10, MYH9, MYL6, NACA, NACA2, NAP1L4, NAPG, NCAPH, NKAP, NONO, NR3C1, NSD3, NUCLEOLIN, NUDT21, NUDT5, NUMA1, NUP133, NUP153, OBI1, PAICS, PALLD, PARVA, PC, PCBP1, PCBP2, PCCA, PCCB, PCDH7, PCMT1, PDAP1, PDCL3, PDLIM1, PDLIM4, PDLIM5, PDZD8, PEA15, PFDN2, PFDN5, PFDN6, PFKL, PFN1, PGAM1, PGRMC1, PGRMC2, PIH1D1, PIP4K2A, PIP4K2B, PIP4K2C, PKM, PLEC, PLIN3, PPFIBP1, PPIA, PPIB, PPM1A, PPP1CC, PPP1R12A, PPP6R3, PRDX1, PRDX6, PRKAR2A, PRP4K, PRPF40A, PSMD2, PSME1, PTPN1, RAB1A, RAB2A, RAB3GAP2, RACK1, RAI14, RAN, RANBP2, RANBP9, RANGAP1, RAPH1, RDX, REEP5, RFLNB, RIC8A, RINT1, RMDN2, RNH1, RNPS1, RPL11, RPL12, RPL13, RPL14, RPL15, RPL17, RPL18, RPL19, RPL21, RPL22, RPL23A, RPL24, RPL26, RPL27, RPL27A, RPL29, RPL3, RPL31, RPL32, RPL34, RPL35, RPL36A, RPL36AL, RPL37, RPL37A, RPL4, RPL6, RPL7A, RPL8, RPS11, RPS23, RPS24, RPS25, RPS27A, RPS27L, RPS3, RPS3A, RPS4X, RPS6, RPS8, RPS9, RRBP1, RRS1, RSL1D1, RSPH10B, RTN4, RUFY1, RUVBL1, RUVBL2, S100A11, S100A4, S100A6, S100A7, S100A8, S100A9, SAFB2, SCAF1, SEC16A, SEC23A, SEC24B, SERBP1, SERPINB2, SERPINE2, SERPINH1, SIRT2, SMC2, SMCHD1, SMPD4, SNAPIN, SND1, SNX1, SON, SPCS3, SPDL1, SPTAN1, SPTBN1, SQSTM1, SRP54, SRP68, SRP72, SRPRA, SRPRB, SRRM1, SRRM2, STAT1, STAT3, STAU2, STBD1, STIM1, STK38, STMN1, STX5, SUMO4, SYAP1, TADA2B, TAGLN2, TAOK1, TCOF1, TCP1, TFG, TFR2, TIMM21, TJP1, TLN1, TMEM109, TMEM263, TMOD3, TOP1, TOR1AIP1, TPD52L2, TPM2, TPM4, TPR, TRAPPC9, TRIM28, TRIP11, TSSK1B, TTF1, TUBA1B, TUBB, TUBB4B, TUFM, TWF2, UBAP2L, UBE2J1, UBXN4, UGDH, UGP2, UPRT, USO1, USP14, UTRN, VANGL1, VAPA, VAPB, VBP1, VCL, VIM, VMP1, VRK2, WARS1, WASHC5, WDR44, WIPI1, WIPI2, WT1, XRN1, YBX1, YKT6, YWHAB, ZC3HAV1, ZCCHC17, ZFP64
Column: mmc3.xlsx-Sheet1-Unnamed_6
Caption: to 34/54 and 27/54 nuclear proteins in the respective 2C- and conventional BioID datasets (**Table S2**)  Table S2: Top 10% and Bottom 90% Ranks for BioID- and 2C-BioID Analysis, Related to Figure 4

Paper: PMC6263017
